Paper: PMC10616951
Source: Rummagene, which extracts columns of genes from supplementary tables. Genes are given as human symbols even where the study used another organism, and not in the table's order.

Column: fimmu-14-1271120.nxml--Donor
Caption: of the characteristic of FVIIa-derived peptides identified in the MAPPs assay is provided in **Tables 1A**  Overview of peptides found for each donor in the MAPPS assayD1D2D3D4D5D6D7D8D9D10D11
Genes (6): MAB21L3, CENPX, DIO2, DIO3, ACKR2, UBA7
